Gene lists read by software from the paper's tables and supplementary files (Rummagene). Names were converted to human gene symbols, whatever the organism studied; row order is not kept.

Genes (16): CCR2 CD14 CD33 CD4 CD48 CD7 CD8A CLEC2D FAS HLA-C HLA-E MICA MICB NCAM1 NCR3LG1 ULBP1
Column: mmc1.pdf-2-NK_Cell_Ligand

Paper: PMC12514549
